Source: Rummagene, which extracts columns of genes from supplementary tables. Genes are given as human symbols even where the study used another organism, and not in the table's order.

Genes (16): APC ARID1A BRAF EGFR ERBB2 KIT KRAS MYOM1 NRAS PIK3CA PTEN PTPN11 RB1 SMAD4 TCF7L2 TP53
Column: mmc1.docx-0-Genes
Caption: Supplementary data 1

Genes (15): AMER1 ATM CBL CDH8 CREBBP DCC FBXW7 FLG HLA-DQA1 JAK2 LRRK2 NEFH ORAI1 PIK3R1 TNFAIP6
Column: mmc1.docx-0-
Caption: Supplementary data 1

Genes (14): ANK2 CEP290 EPHA3 EPHA5 EPHA7 EPHB1 EVC2 FAT4 FGFR2 MKI67 NCOR2 NF2 RET VHL
Column: mmc1.docx-0-1
Caption: Supplementary data 1

Paper: PMC8280477
